Paper: PMC8187656
Source: Rummagene, which extracts columns of genes from supplementary tables. Genes are given as human symbols even where the study used another organism, and not in the table's order.

Column: 42003_2021_Article_2227.nxml--Gene_symbol
Caption: prioritize druggable genes. In total, we identified 55 lung TWAS genes (Supplementary Data 7), **4**  Genes prioritized as therapeutic targets for asthma in alphabetic orderCCR4CCR7CD247ERBB2ERBB3FADS2FASLGFCER1GGLB1GPR18GPR183IL13IL18R1IL18RAPIL1RL1IL2RAIL33IL4RIL5IL6IL7RITGB8ITPR3MYCNDFIP1NOTCH4PLXNC1PRKCQPTPRCRORARORCRUNX1SMAD3STAT6TLR1TLR10TLR6TNFRSF8TNFSF4TSLP
Genes (7): AP5B1 ERBB2 GSDMA STARD3 TLR10 TNFRSF8 TSPAN8

Column: 42003_2021_Article_2227.nxml--Lung_eQTL
Genes (12): CLEC16A IL4R ING5 KPNB1 LINGO4 LPP PTPRK RBM17 RERE TLR1 TSPAN14 UBAC2

Column: 42003_2021_Article_2227.nxml--Genes; 42003_2021_2227_MOESM4_ESM.xlsx-SD18-Supplementary_Data_18_PheWAS_for_the_40_genes_prioritized_as_therapeutic_targets_for_asthma
Genes (40): CCR4 CCR7 CD247 ERBB2 ERBB3 FADS2 FASLG FCER1G GLB1 GPR18 GPR183 IL13 IL18R1 IL18RAP IL2RA IL33 IL33R IL4R IL5 IL6 IL7R ITGB8 ITPR3 MYC NDFIP1 NOTCH4 PLXNC1 PRKCQ PTPRC RORA RORC RUNX1 SMAD3 STAT6 TLR1 TLR10 TLR6 TNFRSF8 TNFSF4 TSLP

Column: 42003_2021_2227_MOESM4_ESM.xlsx-SD6-Unnamed_12
Caption: samples9 to identify genetically expressed genes (eGenes) associated with asthma. In total, we identified **12**  Supplementary Data 1 to 20
Genes (87): AAGAB ACO2 ADAM19 ADAMTSL3 AP5B1 BAG6 BLTP1 BRD2 BTNL2 C4A CCNI2 CLEC16A COL11A2 CSF3 D2HGDH DDAH2 EHMT2 ERBB2 ERBB3 ERMP1 FBF1 GAL3ST2 GSDMA GSDMB HLA-A HLA-DPB1 HLA-DQA1 HLA-DQB1 HLA-DRA HLA-DRB1 HLA-DRB5 HLA-E IKZF3 IL18R1 IL2 IL21 IL36R IL4R IL7R IRAG1 IRF1 ITGB8 KIFC1 LCE1D LRP1 LTA LY6G5C MED1 MED24 MEI1 MICB NFKBIL1 NSMCE1 NXPH4 OTULINL PGAP3 POLR1H PRRC2A PSMD3 RNF39 SHMT2 SLC22A5 SLC25A46 SLC44A4 SLC9A4 STAC3 STARD3 TCAP TEF TLR1 TLR10 TMEM232 TNFRSF8 TNXB TOB2 TRIM15 TRIM40 TRIM65 TSBP1 TSPAN8 UHRF2 UNC13D VWA7 WDR36 ZC3H7B ZFP57 ZPBP2

Column: 42003_2021_2227_MOESM4_ESM.xlsx-SD7-Unnamed_1
Caption: samples9 to identify genetically expressed genes (eGenes) associated with asthma. In total, we identified **12**  Supplementary Data 1 to 20
Genes (52): CAMK4 CASC3 CDK12 CDK2 CLEC16A CSF2 DMPK ESYT1 FCER1G GSDMA GSDMB HLA-DPB1 HLA-DQB1 HLA-DQB2 HSPA4 IKZF3 IL33R IL4R ING5 KIF3A KPNB1 LINGO4 LPP MAP2K5 MED1 MEI1 ORMDL3 P4HA2 PDLIM4 PGAP3 PHF5A PNMT PSMB9 PSMD3 PTPRK RAD50 RBM17 RDH16 RERE RIC1 SLC22A4 SLC22A5 SLC9A2 SMAD3 SMARCE1 TAP2 TLR1 TRIM10 TSLP TSPAN14 UBAC2 WDR36

Column: 42003_2021_2227_MOESM4_ESM.xlsx-SD9-Unnamed_3
Caption: samples9 to identify genetically expressed genes (eGenes) associated with asthma. In total, we identified **12**  Supplementary Data 1 to 20
Genes (50): CAMK4 CASC3 CDK12 CDK2 CLEC16A CSF2 ESYT1 GSDMA GSDMB HLA-DPB1 HLA-DQB1 HLA-DQB2 HSPA4 IKZF3 IL33R IL4R ING5 KIF3A KPNB1 LINGO4 LPP MAP2K5 MED1 MEI1 ORMDL3 P4HA2 PDLIM4 PGAP3 PHF5A PNMT PSMB9 PSMD3 PTPRK RAD50 RBM17 RDH16 RERE RIC1 SLC22A4 SLC22A5 SLC9A2 SMAD3 SMARCE1 TAP2 TLR1 TRIM10 TSLP TSPAN14 UBAC2 WDR36

Column: 42003_2021_2227_MOESM4_ESM.xlsx-SD11-Unnamed_3; 42003_2021_2227_MOESM4_ESM.xlsx-SD12-Supplementary_Data_12_Blood_eGenes_associated_with_asthma; 42003_2021_2227_MOESM4_ESM.xlsx-SD15-Supplementary_Data_15_Two-sample_Mendelian_randomization_on_the_485_blood_eGenes
Caption: samples9 to identify genetically expressed genes (eGenes) associated with asthma. In total, we identified **12**  Supplementary Data 1 to 20
Genes (471): AAGAB ABCF1 ACO2 ACOX1 ACSL6 ADAM19 AFF3 AFF4 AGER AGPAT1 AHI1 AIF1 ALG9 AMPD3 ANXA11 ANXA5 AOC2 AP5B1 APOM ARCN1 ARHGAP27 ARHGAP9 ATF6B ATG4B ATP23 ATP5F1B ATP5MC1 ATP6V1G2 B3GALT4 BACH2 BAG6 BAK1 BANF1 BCL6 BCO2 BECN1 BEST1 BLTP1 BOK BRD10 BRD2 C11orf68 C15orf40 C15orf61 C2 C4A C4B C6orf136 CALML4 CAMK4 CAPN1 CASC3 CATSPER1 CAVIN1 CCDC134 CCHCR1 CCNI2 CCR4 CCR7 CD151 CD247 CDC42SE1 CDC42SE2 CDK12 CDK3 CDK5RAP3 CENPS CEP19 CEP83 CFAP68 CFL1 CIITA CLEC16A CLN6 CLYBL CNPY2 COL11A2 COPZ2 CREB5 CRTAP CSDC2 CSNK2B CTSF CTSK CTSS CTSW CUTA CXCR5 CYFIP2 CYP21A2 D2HGDH DAXX DCAKD DDAH2 DDR1 DDX39B DELE1 DESI1 DEXI DHX16 DHX58 DIXDC1 DNAJC14 DOCK9 DTYMK DXO EEF1AKMT3 EFCAB13 EFEMP2 EFTUD2 EGFL8 EHBP1L1 EHMT2 ENO1 EP300 ERBB2 ERBB3 ERMP1 ESYT1 EVPL EXOSC9 FADS1 FADS2 FAM114A1 FAM89B FARP2 FBF1 FBXL20 FDXACB1 FEN1 FGF2 FKBPL FLOT1 FMNL1 FTH1 GABBR1 GALK1 GDF11 GDI2 GLB1 GLDC GNA15 GNGT2 GNL1 GNPDA1 GPANK1 GPD1L GPNMB GPR18 GPR183 GSDMA GSDMB H3-3B HAVCR2 HEXIM2 HEY1 HLA-A HLA-B HLA-C HLA-DMA HLA-DMB HLA-DOA HLA-DOB HLA-DPA1 HLA-DPB1 HLA-DQA1 HLA-DQA2 HLA-DQB1 HLA-DQB2 HLA-DRA HLA-DRB1 HLA-DRB5 HLA-E HLA-F HLA-G HOXB2 HOXB4 HSD17B8 HSPA1A HSPA1B HSPA1L HSPA4 HYCC1 ICE2 ID2 IER3 IGFBP4 IKZF3 IKZF4 IL15RA IL18R1 IL18RAP IL1R1 IL1R2 IL21R IL23A IL2RA IL33R IL4 IL4R IL6 IL7R ING5 IPCEF1 IQCH IRAG1 IRF1 ITGB3 ITIH2 ITK ITPR3 JAML JAZF1 KAT5 KCNK7 KDM8 KIF3A KLHL35 KLHL5 KPNB1 KRT10 KRT23 L3MBTL2 LEMD2 LGSN LINGO4 LMBRD2 LPP LRP1 LRP3 LRRC32 LSM2 LST1 LTA LTB LY6G5B LY6G5C LY6G6C LYRM7 LYSMD1 LYVE1 MAP2K5 MAP3K11 MDC1 MED1 MED24 MEI1 MFN2 MICA MICB MIEN1 MINDY1 MLX MRPL10 MRPL38 MRPL9 MSH5 MSL1 MUS81 MYC MYL6 MYL6B MYO15B MYRF NAB2 NAGA NAGLU NCR3 NDFIP1 NDUFA6 NELFE NEMP1 NEU1 NFKBIL1 NIPAL4 NMB NMT1 NOTCH4 NPEPPS NR1D1 NRM NRROS NSMCE1 NT5C3B NUDT6 NUP210L NUP42 OAZ3 ORMDL3 P4HA2 PAK2 PAN2 PASK PBX2 PCNX3 PDCD1 PDCD6IP PEX14 PFKFB3 PGAP3 PHB1 PHETA2 PHF3 PHF5A PHOSPHO1 PIAS1 PIP4K2C PLAC9 PLGRKT PLOD1 PLXDC1 PLXNC1 PMM1 PNMT PNPO POGZ POLR1H POU5F1 PPP1R11 PPP1R1B PPP2R1B PPT2 PRIM1 PRKCQ PRRC2A PRRT1 PRXL2A PSMB8 PSMB9 PSMD3 PTP4A1 PTPRC PYM1 R3HDM2 RAB5B RAD50 RANBP6 RANGAP1 RAPGEF6 RAPGEFL1 RBM17 RBMS2 RDH5 RERE RIC1 RMI2 RNASEH2C RNF14 RNF141 RNF39 RNF41 RNF5 RORA RORC RPP21 RPS26 RRP7A RTP5 RUNX1 RXRB SAPCD1 SARNP SCRN2 SELENBP1 SEPTIN2 SEPTIN8 SERPINB10 SERPINB2 SF3B2 SHMT2 SHROOM1 SIK2 SIPA1 SKAP1 SKIC2 SKOR1 SKP2 SLA SLC22A4 SLC22A5 SLC25A17 SLC25A46 SLC67A2 SLC7A10 SMAD3 SMARCC2 SMARCE1 SMDT1 SNU13 SNX11 SNX27 SNX32 SOCS1 SPATA32 SPDYC SPRYD4 STAC3 STARD3 STAT2 STAT3 STAT5A STAT6 STEAP1B STK25 SUOX TAP1 TAP2 TAPBP TBC1D8 TBKBP1 TCAP TCF19 TCF20 TDRKH TEF TG TGFBR1 THAP4 THEM4 THEMIS THG1L THRA TLR1 TLR10 TLR6 TM7SF2 TM9SF2 TMEM156 TMEM258 TMT1B TNF TNFRSF13C TNFSF4 TNXB TOB2 TOMM7 TPD52 TRAPPC4 TRIM10 TRIM26 TRIM27 TRIM31 TRIM39 TRIM40 TRIM47 TRIM65 TRPC3 TSPAN14 TUBB TUFT1 UBAC2 UNC13D UNK VARS2 VPS52 VWA7 WBP2 WDR36 WDR46 WDR73 WHR1 WIPF2 XRCC6 ZBTB10 ZBTB22 ZFP57 ZNF311 ZNF592 ZNF652 ZSCAN2 ZSCAN9

Column: 42003_2021_2227_MOESM4_ESM.xlsx-SD11-Unnamed_12; 42003_2021_2227_MOESM4_ESM.xlsx-SD12-Unnamed_1
Caption: samples9 to identify genetically expressed genes (eGenes) associated with asthma. In total, we identified **12**  Supplementary Data 1 to 20
Genes (470): AAGAB ABCF1 ACO2 ACOX1 ACSL6 ADAM19 AFF3 AFF4 AGER AGPAT1 AHI1 AIF1 ALG9 AMPD3 ANXA11 ANXA5 AOC2 AP5B1 APOM ARCN1 ARHGAP27 ARHGAP9 ATF6B ATG4B ATP23 ATP5F1B ATP5MC1 ATP6V1G2 B3GALT4 BACH2 BAG6 BAK1 BANF1 BCL6 BCO2 BECN1 BEST1 BLTP1 BOK BRD10 BRD2 C11orf68 C15orf40 C15orf61 C2 C4A C4B C6orf136 CALML4 CAMK4 CAPN1 CASC3 CATSPER1 CAVIN1 CCDC134 CCHCR1 CCNI2 CCR4 CCR7 CD151 CD247 CDC42SE1 CDC42SE2 CDK12 CDK3 CDK5RAP3 CEP19 CEP83 CFAP68 CFL1 CIITA CLEC16A CLN6 CLYBL CNPY2 COL11A2 COPZ2 CREB5 CRTAP CSDC2 CSNK2B CTSF CTSK CTSS CTSW CUTA CXCR5 CYFIP2 CYP21A2 D2HGDH DAXX DCAKD DDAH2 DDR1 DDX39B DELE1 DESI1 DEXI DHX16 DHX58 DIXDC1 DNAJC14 DOCK9 DTYMK DXO EEF1AKMT3 EFCAB13 EFEMP2 EFTUD2 EGFL8 EHBP1L1 EHMT2 ENO1 EP300 ERBB2 ERBB3 ERMP1 ESYT1 EVPL EXOSC9 FADS1 FADS2 FAM114A1 FAM89B FARP2 FBF1 FBXL20 FDXACB1 FEN1 FGF2 FKBPL FLOT1 FMNL1 FTH1 GABBR1 GALK1 GDF11 GDI2 GLB1 GLDC GNA15 GNGT2 GNL1 GNPDA1 GPANK1 GPD1L GPNMB GPR18 GPR183 GSDMA GSDMB H3-3B HAVCR2 HEXIM2 HEY1 HLA-A HLA-B HLA-C HLA-DMA HLA-DMB HLA-DOA HLA-DOB HLA-DPA1 HLA-DPB1 HLA-DQA1 HLA-DQA2 HLA-DQB1 HLA-DQB2 HLA-DRA HLA-DRB1 HLA-DRB5 HLA-E HLA-F HLA-G HOXB2 HOXB4 HSD17B8 HSPA1A HSPA1B HSPA1L HSPA4 HYCC1 ICE2 ID2 IER3 IGFBP4 IKZF3 IKZF4 IL15RA IL18R1 IL18RAP IL1R1 IL1R2 IL21R IL23A IL2RA IL33R IL4 IL4R IL6 IL7R ING5 IPCEF1 IQCH IRAG1 IRF1 ITGB3 ITIH2 ITK ITPR3 JAML JAZF1 KAT5 KCNK7 KDM8 KIF3A KLHL35 KLHL5 KPNB1 KRT10 KRT222 KRT23 L3MBTL2 LEMD2 LGSN LINGO4 LMBRD2 LPP LRP1 LRP3 LRRC32 LSM2 LST1 LTA LTB LY6G5B LY6G5C LY6G6C LYRM7 LYSMD1 LYVE1 MAP2K5 MAP3K11 MDC1 MED1 MED24 MEI1 MFN2 MICA MICB MIEN1 MINDY1 MLX MRPL10 MRPL38 MRPL9 MSH5 MSL1 MUS81 MYC MYL6 MYL6B MYO15B MYRF NAB2 NAGA NAGLU NCR3 NDFIP1 NDUFA6 NELFE NEMP1 NEU1 NFKBIL1 NIPAL4 NMB NMT1 NOTCH4 NPEPPS NR1D1 NRM NRROS NSMCE1 NT5C3B NUDT6 NUP210L NUP42 OAZ3 ORMDL3 P4HA2 PAK2 PAN2 PASK PBX2 PCNX3 PDCD1 PDCD6IP PEX14 PFKFB3 PGAP3 PHB1 PHETA2 PHF3 PHF5A PHOSPHO1 PIAS1 PIP4K2C PLAC9 PLGRKT PLOD1 PLXDC1 PLXNC1 PMM1 PNMT PNPO POGZ POLR1H POU5F1 PPP1R11 PPP1R1B PPP2R1B PPT2 PRIM1 PRKCQ PRRC2A PRRT1 PRXL2A PSMB8 PSMB9 PSMD3 PTP4A1 PTPRC PYM1 R3HDM2 RAB5B RAD50 RANBP6 RANGAP1 RAPGEF6 RAPGEFL1 RBM17 RBMS2 RDH5 RERE RIC1 RMI2 RNASEH2C RNF14 RNF141 RNF39 RNF41 RNF5 RORA RORC RPP21 RPS26 RRP7A RUNX1 RXRB SAPCD1 SARNP SCNM1 SCRN2 SELENBP1 SEPTIN2 SERPINB10 SERPINB2 SF3B2 SHMT2 SHROOM1 SIK2 SIPA1 SKAP1 SKIC2 SKOR1 SKP2 SLA SLC22A4 SLC22A5 SLC25A17 SLC25A46 SLC67A2 SLC7A10 SMAD3 SMARCC2 SMARCE1 SMDT1 SNU13 SNX11 SNX27 SNX32 SOCS1 SPATA32 SPDYC SPRYD4 STAC3 STARD3 STAT2 STAT3 STAT5A STAT6 STEAP1B STK25 SUOX TAP1 TAP2 TAPBP TBC1D8 TBKBP1 TCAP TCF19 TCF20 TDRKH TEF TG TGFBR1 THAP4 THEM4 THEMIS THG1L THRA TLR1 TLR10 TLR6 TM7SF2 TM9SF2 TMEM156 TMEM258 TMT1B TNF TNFRSF13C TNFSF4 TNXB TOB2 TOMM7 TPD52 TRAPPC4 TRIM10 TRIM26 TRIM27 TRIM31 TRIM39 TRIM40 TRIM47 TRIM65 TRPC3 TSPAN14 TUBB TUFT1 UBAC2 UNC13D UNK VARS2 VPS52 VWA7 WBP2 WDR36 WDR46 WDR73 WHR1 WIPF2 XRCC6 ZBTB10 ZBTB22 ZFP57 ZNF311 ZNF592 ZNF652 ZSCAN2 ZSCAN9

Column: 42003_2021_2227_MOESM4_ESM.xlsx-SD12-Unnamed_8
Caption: samples9 to identify genetically expressed genes (eGenes) associated with asthma. In total, we identified **12**  Supplementary Data 1 to 20
Genes (470): AAGAB ABCF1 ACO2 ACOX1 ACSL6 ADAM19 AFF3 AFF4 AGER AGPAT1 AHI1 AIF1 ALG9 AMPD3 ANXA11 ANXA5 AOC2 AP5B1 APOM ARCN1 ARHGAP27 ARHGAP9 ATF6B ATG4B ATP23 ATP5F1B ATP5MC1 ATP6V1G2 B3GALT4 BACH2 BAG6 BAK1 BANF1 BCL6 BCO2 BECN1 BEST1 BLTP1 BOK BRD10 BRD2 C11orf68 C15orf40 C15orf61 C2 C4A C4B C6orf136 CALML4 CAMK4 CAPN1 CASC3 CATSPER1 CAVIN1 CCDC134 CCHCR1 CCNI2 CCR4 CCR7 CD151 CD247 CDC42SE1 CDC42SE2 CDK12 CDK3 CDK5RAP3 CEP19 CEP83 CFAP68 CFL1 CIITA CLEC16A CLN6 CLYBL CNPY2 COL11A2 COPZ2 CREB5 CRTAP CSDC2 CSNK2B CTSF CTSK CTSS CTSW CUTA CXCR5 CYFIP2 CYP21A2 D2HGDH DAXX DCAKD DDAH2 DDR1 DDX39B DELE1 DESI1 DEXI DHX16 DHX58 DIXDC1 DNAJC14 DOCK9 DTYMK DXO EEF1AKMT3 EFCAB13 EFEMP2 EFTUD2 EGFL8 EHBP1L1 EHMT2 ENO1 EP300 ERBB2 ERBB3 ERMP1 ESYT1 EVPL EXOSC9 FADS1 FADS2 FAM114A1 FAM89B FARP2 FBF1 FBXL20 FDXACB1 FEN1 FGF2 FKBPL FLOT1 FMNL1 FNDC3A FTH1 GABBR1 GALK1 GDF11 GDI2 GLB1 GLDC GNA15 GNGT2 GNL1 GNPDA1 GPANK1 GPD1L GPNMB GPR18 GPR183 GSDMA GSDMB H3-3B HAVCR2 HEXIM2 HEY1 HLA-A HLA-B HLA-C HLA-DMA HLA-DMB HLA-DOA HLA-DOB HLA-DPA1 HLA-DPB1 HLA-DQA1 HLA-DQA2 HLA-DQB1 HLA-DQB2 HLA-DRA HLA-DRB1 HLA-DRB5 HLA-E HLA-F HLA-G HOXB2 HOXB4 HSD17B8 HSPA1A HSPA1B HSPA1L HSPA4 HYCC1 ICE2 ID2 IER3 IGFBP4 IKZF3 IKZF4 IL15RA IL18R1 IL18RAP IL1R1 IL1R2 IL21R IL23A IL2RA IL33R IL4 IL4R IL6 IL7R ING5 IPCEF1 IQCH IRAG1 IRF1 ITGB3 ITIH2 ITK ITPR3 JAML JAZF1 KAT5 KCNK7 KDM8 KIF3A KLHL35 KLHL5 KPNB1 KRT10 KRT222 KRT23 L3MBTL2 LEMD2 LGSN LINGO4 LMBRD2 LPP LRP1 LRP3 LRRC32 LSM2 LST1 LTA LTB LY6G5B LY6G5C LY6G6C LYRM7 LYSMD1 LYVE1 MAP2K5 MAP3K11 MDC1 MED1 MED24 MEI1 MFN2 MICA MICB MIEN1 MINDY1 MLX MRPL10 MRPL38 MRPL9 MSH5 MSL1 MUS81 MYC MYL6 MYL6B MYO15B MYRF NAB2 NAGA NAGLU NCR3 NDFIP1 NDUFA6 NELFE NEMP1 NEU1 NFKBIL1 NIPAL4 NMB NMT1 NOTCH4 NPEPPS NR1D1 NRM NRROS NSMCE1 NT5C3B NUDT6 NUP210L NUP42 OAZ3 ORMDL3 P4HA2 PAK2 PAN2 PASK PBX2 PCNX3 PDCD1 PDCD6IP PEX14 PFKFB3 PGAP3 PHB1 PHETA2 PHF3 PHF5A PHOSPHO1 PIAS1 PIP4K2C PLAC9 PLGRKT PLOD1 PLXDC1 PLXNC1 PMM1 PNMT PNPO POGZ POLR1H POU5F1 PPP1R11 PPP1R1B PPP2R1B PPT2 PRIM1 PRKCQ PRRC2A PRRT1 PRXL2A PSMB8 PSMB9 PSMD3 PTP4A1 PTPRC PYM1 R3HDM2 RAB5B RAD50 RANBP6 RANGAP1 RAPGEF6 RAPGEFL1 RBM17 RBMS2 RDH5 RERE RIC1 RMI2 RNASEH2C RNF14 RNF141 RNF39 RNF41 RNF5 RORA RORC RPP21 RPS26 RRP7A RUNX1 RXRB SAPCD1 SARNP SCNM1 SCRN2 SELENBP1 SERPINB10 SERPINB2 SF3B2 SHMT2 SHROOM1 SIK2 SIPA1 SKAP1 SKIC2 SKOR1 SKP2 SLA SLC22A4 SLC22A5 SLC25A17 SLC25A46 SLC67A2 SLC7A10 SMAD3 SMARCC2 SMARCE1 SMDT1 SNU13 SNX11 SNX27 SNX32 SOCS1 SPATA32 SPDYC SPRYD4 STAC3 STARD3 STAT2 STAT3 STAT5A STAT6 STEAP1B STK25 SUOX TAP1 TAP2 TAPBP TBC1D8 TBKBP1 TCAP TCF19 TCF20 TDRKH TEF TG TGFBR1 THAP4 THEM4 THEMIS THG1L THRA TLR1 TLR10 TLR6 TM7SF2 TM9SF2 TMEM156 TMEM258 TMT1B TNF TNFRSF13C TNFSF4 TNXB TOB2 TOMM7 TPD52 TRAPPC4 TRIM10 TRIM26 TRIM27 TRIM31 TRIM39 TRIM40 TRIM47 TRIM65 TRPC3 TSPAN14 TUBB TUFT1 UBAC2 UNC13D UNK VARS2 VPS52 VWA7 WBP2 WDR36 WDR46 WDR73 WHR1 WIPF2 XRCC6 ZBTB10 ZBTB22 ZFP57 ZNF311 ZNF592 ZNF652 ZSCAN2 ZSCAN9

Column: 42003_2021_2227_MOESM4_ESM.xlsx-SD14-Supplementary_Data_14_Chromatin_contacts_mapped_genes_in_GM12878_and_associated_with_asthma
Caption: samples9 to identify genetically expressed genes (eGenes) associated with asthma. In total, we identified **12**  Supplementary Data 1 to 20
Genes (525): AAGAB ABHD16A ABI3 ACKR5 ACO2 ACSL6 ADAM19 ADM AFF4 AFG2A AGFG1 AHI1 AK3 ALDH8A1 ALG2 ALG9 AMPD3 ANKRD16 ANKRD45 APOF APOM ARAP3 ARCN1 ARHGAP17 ATAT1 ATP5F1B ATP5MG ATP6V0A1 ATP6V1G2 ATP6V1G3 B3GALT4 BACH2 BAG6 BAK1 BAZ2A BBS12 BCL6 BCL9L BCLAF1 BLOC1S1 BRD10 BRD2 BTNL2 C2 C2CD4D C5orf52 C6orf47 CAMK4 CAVIN1 CAVIN4 CBR1 CBR3 CBX5 CCDC134 CCNA2 CCNI2 CCR7 CD247 CD274 CDC37L1 CDC42SE2 CDC6 CDK12 CDK2 CELF2 CENPL CEP19 CEP83 CFAP68 CFB CGN CIITA CLEC16A CLIC1 CLIC6 CLYBL CNOT10 CNPY2 COL11A2 COL15A1 CREG2 CRTAP CS CSDC2 CSF2 CSNK2B CUTA CXCR5 CYFIP2 DARS2 DAXX DDAH2 DDX39B DDX6 DESI1 DEXI DGKA DHX58 DLAT DNAJC14 DNER DOCK9 DTHD1 DYNLT2B EHMT2 EIF1 EMP2 ENO1 ENSA ERBB2 ERBB3 ERLN ERMP1 ERP44 ERRFI1 ESYT1 EXOSC9 FAM114A1 FASLG FBH1 FBXL20 FBXO45 FDXACB1 FEM1B FER FGF1 FLOT1 FMNL1 FNDC9 GABBR1 GALK1 GALNT12 GALR2 GAST GDF9 GDI2 GGACT GHDC GJA10 GLB1 GLDC GLS2 GNGT2 GNPDA1 GPA33 GPANK1 GPR18 GPR183 GPSM3 GRB7 GSDMB GTSF1 GVQW3 H3-3B HBS1L HCRT HEY1 HINT1 HLA-A HLA-DMA HLA-DMB HLA-DOA HLA-DOB HLA-DPA1 HLA-DPB1 HLA-DQA1 HLA-DQA2 HLA-DQB1 HLA-DQB2 HLA-DRA HLA-DRB1 HLA-DRB5 HLA-F HLA-G HNRNPA1 HORMAD1 HOXA10 HOXA11 HOXA13 HOXA9 HSD17B6 HSD17B8 HSPA1A HSPA1B HSPA1L HSPA4 ID2 IER3 IFT46 IGFBP4 IKZF3 IKZF4 IL13 IL1R1 IL1R2 IL21 IL21R IL23A IL33 IL36R IL4 IL4R IL5 IL6 IL7R ILDR2 INSL6 INVS IQCH IRF1 ITGA7 ITGB8 JAK2 KAT2A KCNH4 KDM8 KIF3A KIFC1 KLB KLF3 KLHL20 KLHL5 KLHL7 KMT2A KPNB1 KRT10 KRT12 KRT16 KRT17 KRT19 KRT20 KRT222 KRT24 KRT25 KRT26 KRT27 KRT28 KRT33A KRTAP4-11 KRTAP4-12 KRTAP4-16 KRTAP4-7 KRTAP4-8 KRTAP4-9 LAYN LEAP2 LIAS LITAF LORICRIN LSM11 LSM2 LST1 LTA LTB LY6G5B LY6G5C LY6G6C LY6G6D LY6G6F LY6G6F-LY6G6D LYRM7 LYSMD1 MACC1 MAEL MAN2A1 MAP6 MCCD1 MDC1 MED1 MED24 MEI1 MFN1 MIEN1 MIIP MIP MLANA MMP19 MOG MPIG6B MRPL9 MRPS18B MRPS28 MSANTD3 MSH5 MSL1 MTFR2 MUCL3 MYB MYO1A NABP2 NACA NAGA NCBP2 NDUFA12 NDUFA6 NEK7 NEU1 NFAM1 NFKBIL1 NIPAL4 NOTCH4 NR1D1 NR4A3 NR5A2 NREP NSMCE1 NUBP1 NUDT6 NUP42 OAZ3 ORMDL2 OTULIN PA2G4 PAG1 PAN2 PCDH12 PCYT1A PDCD1LG2 PDLIM4 PFDN6 PGAP3 PHETA2 PHF1 PHF3 PHF5A PHLDB1 PHOSPHO1 PLGRKT PLXNC1 PMEL POLR1H POLR3H PPP1R10 PPP1R11 PPP2R1B PRDX6 PRIM1 PRM1 PRM2 PRM3 PRXL2A PSMB4 PSMB8 PSMB9 PSMD3 PTP4A1 PTPRC PTTG1 PTTG2 PWWP2A PYM1 QRICH2 RAB5B RABGAP1L RAD50 RANBP6 RAPGEF6 RAPGEFL1 RARA RBM17 RBMS2 RC3H1 RCL1 RDH5 RECQL5 RELL1 RERE RGL2 RIC1 RING1 RLN1 RLN2 RMI2 RNASEH2C RNF14 RNF145 RNF41 RORC RPL41 RPL9 RPP21 RPS18 RPS26 RTP2 RXRB S100A10 SAP30BP SAPCD1 SARNP SEC61B SEPTIN8 SERPINB12 SERPINB13 SERPINB5 SERPINC1 SETD4 SFMBT2 SFTA2 SHISA8 SHROOM1 SIK2 SKOR1 SLC22A5 SLC25A46 SLC39A5 SLC39A7 SLC44A4 SLU7 SMAD3 SMARCC2 SMARCE1 SMCO1 SMDT1 SNN SNU13 SNX27 SOCS1 SOCS2 SOWAHA SOX30 SPATA32 SPRY4 SPRYD4 SREBF2 SRP68 STARD4 STAT2 STAT3 STAT5A STAT5B STEAP1B STMN2 STX17 STYXL2 SUCO SUOX SYNGAP1 TAC3 TAP1 TAP2 TAPBP TASOR2 TBKBP1 TBL1XR1 TEX10 TG THAP12 THEM4 THEM5 THEMIS THG1L THRA TIMELESS TIPE2 TLR1 TLR10 TLR6 TM4SF19 TM9SF2 TMEFF1 TMEM196 TMEM232 TMOD4 TMPPE TMTC4 TNF TNFRSF8 TNFSF18 TNFSF4 TNP2 TNS4 TOB2 TOP2A TPD52 TPD52L3 TRIM10 TRIM15 TRIM26 TRIM39 TRIM39-RPP21 TRIM47 TRIO TRPC3 TSBP1 TSLP TUBB TUFT1 TXNDC11 UBAC2 UBALD2 UBE2J1 UBLCP1 UHRF2 UNC13D UNK UPK2 UQCRQ USP44 VARS1 VPS13D VPS52 VWA7 WBP2 WDR19 WDR36 WDR46 WDR53 WIPF2 XRCC6 ZACN ZBTB10 ZBTB12 ZBTB22 ZBTB37 ZBTB39 ZBTB9 ZC3H10 ZC3H7A ZCCHC10 ZFP36L1 ZKSCAN2 ZMAT3 ZNF639 ZNF652 ZPBP2

Column: 42003_2021_2227_MOESM4_ESM.xlsx-SD14-Unnamed_1
Caption: samples9 to identify genetically expressed genes (eGenes) associated with asthma. In total, we identified **12**  Supplementary Data 1 to 20
Genes (523): AAGAB ABHD16A ABI3 ACKR5 ACO2 ACSL6 ADAM19 ADM AFF4 AFG2A AGFG1 AHI1 AK3 ALDH8A1 ALG2 ALG9 AMPD3 ANKRD16 ANKRD45 APOF APOM ARAP3 ARCN1 ARHGAP17 ATAT1 ATP5F1B ATP5MG ATP6V0A1 ATP6V1G2 ATP6V1G3 B3GALT4 BACH2 BAG6 BAK1 BAZ2A BBS12 BCL6 BCL9L BCLAF1 BLOC1S1 BRD10 BRD2 BTNL2 C2 C2CD4D C5orf52 C6orf47 CAMK4 CAVIN1 CAVIN4 CBR1 CBR3 CBX5 CCDC134 CCNA2 CCNI2 CCR7 CD247 CD274 CDC37L1 CDC42SE2 CDC6 CDK12 CDK2 CELF2 CENPL CEP19 CEP83 CFAP68 CFB CGN CIITA CLEC16A CLIC1 CLIC6 CLYBL CNOT10 CNPY2 COL11A2 COL15A1 CREG2 CRTAP CS CSDC2 CSF2 CSNK2B CUTA CXCR5 CYFIP2 DARS2 DAXX DDAH2 DDX39B DDX6 DESI1 DEXI DGKA DHX58 DLAT DNAJC14 DNER DOCK9 DTHD1 DYNLT2B EHMT2 EIF1 EMP2 ENO1 ENSA ERBB2 ERBB3 ERLN ERMP1 ERP44 ERRFI1 ESYT1 EXOSC9 FAM114A1 FASLG FBH1 FBXL20 FBXO45 FDXACB1 FEM1B FER FGF1 FLOT1 FMNL1 FNDC9 GABBR1 GALK1 GALNT12 GALR2 GAST GDF9 GDI2 GGACT GHDC GJA10 GLB1 GLDC GLS2 GNGT2 GNPDA1 GPA33 GPANK1 GPR18 GPR183 GPSM3 GRB7 GSDMB GTSF1 H3-3B HBS1L HCRT HEY1 HINT1 HLA-A HLA-DMA HLA-DMB HLA-DOA HLA-DOB HLA-DPA1 HLA-DPB1 HLA-DQA1 HLA-DQA2 HLA-DQB1 HLA-DQB2 HLA-DRA HLA-DRB1 HLA-DRB5 HLA-F HLA-G HNRNPA1 HORMAD1 HOXA10 HOXA11 HOXA13 HOXA9 HSD17B6 HSD17B8 HSPA1A HSPA1B HSPA1L HSPA4 HSPB9 ID2 IER3 IFT46 IGFBP4 IKZF3 IKZF4 IL13 IL1R1 IL1R2 IL21 IL21R IL23A IL33 IL36R IL4 IL4R IL5 IL6 IL7R ILDR2 INSL6 INVS IQCH IRF1 ITGA7 ITGB8 JAK2 KAT2A KCNH4 KDM8 KIF3A KIFC1 KLB KLF3 KLHL20 KLHL5 KLHL7 KMT2A KPNB1 KRT10 KRT12 KRT16 KRT17 KRT19 KRT20 KRT222 KRT24 KRT25 KRT26 KRT27 KRT28 KRT33A KRTAP4-11 KRTAP4-12 KRTAP4-16 KRTAP4-7 KRTAP4-8 KRTAP4-9 LAYN LEAP2 LIAS LITAF LSM11 LSM2 LST1 LTA LTB LY6G5B LY6G5C LY6G6C LY6G6D LY6G6F LYRM7 LYSMD1 MACC1 MAEL MAN2A1 MAP6 MCCD1 MDC1 MED1 MED24 MEI1 MFN1 MIEN1 MIIP MIP MLANA MMP19 MOG MPIG6B MRPL9 MRPS18B MRPS28 MSANTD3 MSANTD3-TMEFF1 MSH5 MSL1 MTFR2 MUCL3 MYB MYO1A NABP2 NACA NAGA NCBP2 NDUFA12 NDUFA6 NEK7 NEU1 NFAM1 NFKBIL1 NIPAL4 NOTCH4 NR1D1 NR4A3 NR5A2 NREP NSMCE1 NUBP1 NUDT6 NUP42 OAZ3 ORMDL2 OTULIN PA2G4 PAG1 PAN2 PCDH12 PCYT1A PDCD1LG2 PDLIM4 PFDN6 PGAP3 PHETA2 PHF1 PHF3 PHF5A PHLDB1 PHOSPHO1 PLGRKT PLXNC1 PMEL POLR1H POLR3H PPP1R10 PPP1R11 PPP2R1B PRDX6 PRIM1 PRM1 PRM2 PRM3 PRXL2A PSMB4 PSMB8 PSMB9 PSMD3 PTP4A1 PTPRC PTTG1 PTTG2 PWWP2A PYM1 QRICH2 RAB5B RABGAP1L RAD50 RANBP6 RAPGEF6 RAPGEFL1 RARA RBM17 RBMS2 RC3H1 RCL1 RDH5 RECQL5 RELL1 RERE RGL2 RIC1 RING1 RLN1 RLN2 RMI2 RNASEH2C RNF14 RNF145 RNF41 RORC RPL41 RPL9 RPP21 RPS18 RPS26 RTP2 RXRB S100A10 SAP30BP SAPCD1 SARNP SCNM1 SEC61B SERPINB12 SERPINB13 SERPINB5 SERPINC1 SETD4 SFMBT2 SFTA2 SHISA8 SHROOM1 SIK2 SKOR1 SLC22A5 SLC25A46 SLC39A5 SLC39A7 SLC44A4 SLU7 SMAD3 SMARCC2 SMARCE1 SMCO1 SMDT1 SNN SNU13 SNX27 SOCS1 SOCS2 SOWAHA SOX30 SPATA32 SPRY4 SPRYD4 SREBF2 SRP68 STARD4 STAT2 STAT3 STAT5A STAT5B STEAP1B STMN2 STX17 SUCO SUOX SYNGAP1 TAC3 TAP1 TAP2 TAPBP TASOR2 TBKBP1 TBL1XR1 TEX10 TG THAP12 THEM4 THEM5 THEMIS THG1L THRA TIMELESS TIPE2 TLR1 TLR10 TLR6 TM4SF19 TM9SF2 TMEFF1 TMEM196 TMEM232 TMOD4 TMPPE TMTC4 TNF TNFRSF8 TNFSF18 TNFSF4 TNP2 TNS4 TOB2 TOP2A TPD52 TPD52L3 TRIM10 TRIM15 TRIM26 TRIM39 TRIM39-RPP21 TRIM47 TRIO TRPC3 TSBP1 TSLP TUBB TUFT1 TXNDC11 UBAC2 UBALD2 UBE2J1 UBLCP1 UHRF2 UNC13D UNK UPK2 UQCRQ USP44 VARS1 VPS13D VPS52 VWA7 WBP2 WDR19 WDR36 WDR46 WDR53 WIPF2 XRCC6 ZACN ZBTB10 ZBTB12 ZBTB22 ZBTB37 ZBTB39 ZBTB9 ZC3H10 ZC3H7A ZCCHC10 ZFP36L1 ZKSCAN2 ZMAT3 ZNF639 ZNF652 ZPBP2

Column: 42003_2021_2227_MOESM4_ESM.xlsx-SD14-Unnamed_8
Caption: samples9 to identify genetically expressed genes (eGenes) associated with asthma. In total, we identified **12**  Supplementary Data 1 to 20
Genes (526): AAGAB ABHD16A ABI3 ACKR5 ACO2 ACSL6 ADAM19 ADM AFF4 AFG2A AGFG1 AHI1 AK3 ALDH8A1 ALG2 ALG9 AMPD3 ANKRD16 ANKRD45 APOF APOM ARAP3 ARCN1 ARHGAP17 ATAT1 ATP5F1B ATP5MG ATP6V0A1 ATP6V1G2 ATP6V1G3 B3GALT4 BACH2 BAG6 BAK1 BAZ2A BBS12 BCL6 BCL9L BCLAF1 BLOC1S1 BRD10 BRD2 BTNL2 C2 C2CD4D C5orf52 C6orf47 CAMK4 CAVIN1 CAVIN4 CBR1 CBR3 CBX5 CCDC134 CCNA2 CCNI2 CCR7 CD247 CD274 CDC37L1 CDC42SE2 CDC6 CDK12 CDK2 CELF2 CENPL CEP19 CEP83 CFAP68 CFB CGN CIITA CLEC16A CLIC1 CLIC6 CLYBL CNOT10 CNPY2 COL11A2 COL15A1 CREG2 CRTAP CS CSDC2 CSF2 CSNK2B CUTA CXCR5 CYFIP2 DARS2 DAXX DDAH2 DDX39B DDX6 DESI1 DEXI DGKA DHX58 DLAT DNAJC14 DNER DOCK9 DTHD1 DYNLT2B EHMT2 EIF1 EMP2 ENO1 ENSA ERBB2 ERBB3 ERLN ERMP1 ERP44 ERRFI1 ESYT1 EXOSC9 FAM114A1 FASLG FBH1 FBXL20 FBXO45 FDXACB1 FEM1B FER FGF1 FLOT1 FMNL1 FNDC3A FNDC9 GABBR1 GALK1 GALNT12 GALR2 GAST GDF9 GDI2 GGACT GHDC GJA10 GLB1 GLDC GLS2 GNGT2 GNPDA1 GPA33 GPANK1 GPR18 GPR183 GPSM3 GRB7 GSDMB GTSF1 GVQW3 H3-3B HBS1L HCRT HEY1 HINT1 HLA-A HLA-DMA HLA-DMB HLA-DOA HLA-DOB HLA-DPA1 HLA-DPB1 HLA-DQA1 HLA-DQA2 HLA-DQB1 HLA-DQB2 HLA-DRA HLA-DRB1 HLA-DRB5 HLA-F HLA-G HNRNPA1 HORMAD1 HOXA10 HOXA11 HOXA13 HOXA9 HSD17B6 HSD17B8 HSPA1A HSPA1B HSPA1L HSPA4 HSPB9 ID2 IER3 IFT46 IGFBP4 IKZF3 IKZF4 IL13 IL1R1 IL1R2 IL21 IL21R IL23A IL33 IL36R IL4 IL4R IL5 IL6 IL7R ILDR2 INSL6 INVS IQCH IRF1 ITGA7 ITGB8 JAK2 KAT2A KCNH4 KDM8 KIF3A KIFC1 KLB KLF3 KLHL20 KLHL5 KLHL7 KMT2A KPNB1 KRT10 KRT12 KRT16 KRT17 KRT19 KRT20 KRT222 KRT24 KRT25 KRT26 KRT27 KRT28 KRT33A KRTAP4-11 KRTAP4-12 KRTAP4-16 KRTAP4-7 KRTAP4-8 KRTAP4-9 LAYN LEAP2 LIAS LITAF LSM11 LSM2 LST1 LTA LTB LY6G5B LY6G5C LY6G6C LY6G6D LY6G6F LY6G6F-LY6G6D LYRM7 LYSMD1 MACC1 MAEL MAN2A1 MAP6 MCCD1 MDC1 MED1 MED24 MEI1 MFN1 MIEN1 MIIP MIP MLANA MMP19 MOG MPIG6B MRPL9 MRPS18B MRPS28 MSANTD3 MSANTD3-TMEFF1 MSH5 MSL1 MTFR2 MUCL3 MYB MYO1A NABP2 NACA NAGA NCBP2 NDUFA12 NDUFA6 NEK7 NEU1 NFAM1 NFKBIL1 NIPAL4 NOTCH4 NR1D1 NR4A3 NR5A2 NREP NSMCE1 NUBP1 NUDT6 NUP42 OAZ3 ORMDL2 OTULIN PA2G4 PAG1 PAN2 PCDH12 PCYT1A PDCD1LG2 PDLIM4 PFDN6 PGAP3 PHETA2 PHF1 PHF3 PHF5A PHLDB1 PHOSPHO1 PLGRKT PLXNC1 PMEL POLR1H POLR3H PPP1R10 PPP1R11 PPP2R1B PRDX6 PRIM1 PRM1 PRM2 PRM3 PRXL2A PSMB4 PSMB8 PSMB9 PSMD3 PTP4A1 PTPRC PTTG1 PTTG2 PWWP2A PYM1 QRICH2 RAB5B RABGAP1L RAD50 RANBP6 RAPGEF6 RAPGEFL1 RARA RBM17 RBMS2 RC3H1 RCL1 RDH5 RECQL5 RELL1 RERE RGL2 RIC1 RING1 RLN1 RLN2 RMI2 RNASEH2C RNF14 RNF145 RNF41 RORC RPL41 RPL9 RPP21 RPS18 RPS26 RTP2 RXRB S100A10 SAP30BP SAPCD1 SARNP SCNM1 SEC61B SERPINB12 SERPINB13 SERPINB5 SERPINC1 SETD4 SFMBT2 SFTA2 SHISA8 SHROOM1 SIK2 SKOR1 SLC22A5 SLC25A46 SLC39A5 SLC39A7 SLC44A4 SLU7 SMAD3 SMARCC2 SMARCE1 SMCO1 SMDT1 SNN SNU13 SNX27 SOCS1 SOCS2 SOWAHA SOX30 SPATA32 SPRY4 SPRYD4 SREBF2 SRP68 STARD4 STAT2 STAT3 STAT5A STAT5B STEAP1B STMN2 STX17 SUCO SUOX SYNGAP1 TAC3 TAP1 TAP2 TAPBP TASOR2 TBKBP1 TBL1XR1 TEX10 TG THAP12 THEM4 THEM5 THEMIS THG1L THRA TIMELESS TIPE2 TLR1 TLR10 TLR6 TM4SF19 TM9SF2 TMEFF1 TMEM196 TMEM232 TMOD4 TMPPE TMTC4 TNF TNFRSF8 TNFSF18 TNFSF4 TNP2 TNS4 TOB2 TOP2A TPD52 TPD52L3 TRIM10 TRIM15 TRIM26 TRIM39 TRIM39-RPP21 TRIM47 TRIO TRPC3 TSBP1 TSLP TUBB TUFT1 TXNDC11 UBAC2 UBALD2 UBE2J1 UBLCP1 UHRF2 UNC13D UNK UPK2 UQCRQ USP44 VARS1 VPS13D VPS52 VWA7 WBP2 WDR19 WDR36 WDR46 WDR53 WIPF2 XRCC6 ZACN ZBTB10 ZBTB12 ZBTB22 ZBTB37 ZBTB39 ZBTB9 ZC3H10 ZC3H7A ZCCHC10 ZFP36L1 ZKSCAN2 ZMAT3 ZNF639 ZNF652 ZPBP2

Column: 42003_2021_2227_MOESM4_ESM.xlsx-SD15-Unnamed_1
Caption: samples9 to identify genetically expressed genes (eGenes) associated with asthma. In total, we identified **12**  Supplementary Data 1 to 20
Genes (468): AAGAB ABCF1 ACO2 ACOX1 ACSL6 ADAM19 AFF3 AFF4 AGER AGPAT1 AHI1 AIF1 ALG9 AMPD3 ANXA11 ANXA5 AOC2 AP5B1 APOM ARCN1 ARHGAP27 ARHGAP9 ATF6B ATG4B ATP23 ATP5F1B ATP5MC1 ATP6V1G2 B3GALT4 BACH2 BAG6 BAK1 BANF1 BCL6 BCO2 BECN1 BEST1 BLTP1 BOK BRD10 BRD2 C11orf68 C15orf40 C15orf61 C2 C4B C6orf136 CALML4 CAMK4 CAPN1 CASC3 CATSPER1 CAVIN1 CCDC134 CCHCR1 CCNI2 CCR4 CCR7 CD151 CD247 CDC42SE1 CDC42SE2 CDK12 CDK3 CDK5RAP3 CENPS CEP19 CEP83 CFAP68 CFL1 CIITA CLEC16A CLN6 CLYBL CNPY2 COL11A2 COPZ2 CREB5 CRTAP CSDC2 CSNK2B CTSF CTSK CTSS CTSW CUTA CXCR5 CYFIP2 CYP21A2 D2HGDH DAXX DCAKD DDAH2 DDR1 DDX39B DELE1 DESI1 DEXI DHX16 DHX58 DIXDC1 DNAJC14 DOCK9 DTYMK DXO EEF1AKMT3 EFCAB13 EFEMP2 EFTUD2 EGFL8 EHBP1L1 EHMT2 ENO1 EP300 ERBB2 ERBB3 ERMP1 ESYT1 EVPL EXOSC9 FADS1 FADS2 FAM114A1 FAM89B FARP2 FBF1 FBXL20 FDXACB1 FEN1 FGF2 FKBPL FLOT1 FMNL1 FTH1 GABBR1 GALK1 GDF11 GDI2 GLB1 GLDC GNA15 GNGT2 GNL1 GNPDA1 GPANK1 GPD1L GPNMB GPR18 GPR183 GSDMA GSDMB H3-3B HAVCR2 HEXIM2 HEY1 HLA-A HLA-B HLA-C HLA-DMA HLA-DMB HLA-DOA HLA-DOB HLA-DPA1 HLA-DPB1 HLA-DQA1 HLA-DQB1 HLA-DQB2 HLA-DRA HLA-DRB1 HLA-DRB5 HLA-E HLA-F HLA-G HOXB2 HOXB4 HSD17B8 HSPA1A HSPA1B HSPA1L HSPA4 HYCC1 ICE2 ID2 IER3 IGFBP4 IKZF3 IKZF4 IL15RA IL18R1 IL18RAP IL1R1 IL1R2 IL21R IL23A IL2RA IL33R IL4 IL4R IL6 IL7R ING5 IPCEF1 IQCH IRAG1 IRF1 ITGB3 ITIH2 ITK ITPR3 JAML JAZF1 KAT5 KCNK7 KDM8 KIF3A KLHL35 KLHL5 KPNB1 KRT10 KRT23 L3MBTL2 LEMD2 LGSN LINGO4 LMBRD2 LPP LRP1 LRP3 LRRC32 LSM2 LST1 LTA LTB LY6G5B LY6G5C LY6G6C LYRM7 LYSMD1 LYVE1 MAP2K5 MAP3K11 MDC1 MED1 MED24 MEI1 MFN2 MICA MICB MIEN1 MINDY1 MLX MRPL10 MRPL38 MRPL9 MSH5 MSL1 MUS81 MYC MYL6 MYL6B MYO15B MYRF NAB2 NAGA NAGLU NCR3 NDFIP1 NDUFA6 NELFE NEMP1 NEU1 NFKBIL1 NIPAL4 NMB NMT1 NOTCH4 NPEPPS NR1D1 NRM NRROS NSMCE1 NT5C3B NUDT6 NUP210L NUP42 OAZ3 ORMDL3 P4HA2 PAK2 PAN2 PASK PBX2 PCNX3 PDCD1 PDCD6IP PEX14 PFKFB3 PGAP3 PHB1 PHETA2 PHF3 PHF5A PHOSPHO1 PIAS1 PIP4K2C PLAC9 PLGRKT PLOD1 PLXDC1 PLXNC1 PMM1 PNMT PNPO POGZ POLR1H POU5F1 PPP1R11 PPP1R1B PPP2R1B PPT2 PRIM1 PRKCQ PRRC2A PRRT1 PRXL2A PSMB8 PSMB9 PSMD3 PTP4A1 PTPRC PYM1 R3HDM2 RAB5B RAD50 RANBP6 RANGAP1 RAPGEF6 RAPGEFL1 RBM17 RBMS2 RDH5 RERE RIC1 RMI2 RNASEH2C RNF14 RNF141 RNF39 RNF41 RNF5 RORA RORC RPS26 RRP7A RTP5 RUNX1 RXRB SAPCD1 SARNP SCRN2 SELENBP1 SEPTIN2 SEPTIN8 SERPINB10 SERPINB2 SF3B2 SHMT2 SHROOM1 SIK2 SIPA1 SKAP1 SKIC2 SKOR1 SKP2 SLA SLC22A4 SLC22A5 SLC25A17 SLC25A46 SLC67A2 SLC7A10 SMAD3 SMARCC2 SMARCE1 SMDT1 SNU13 SNX11 SNX27 SNX32 SOCS1 SPATA32 SPDYC SPRYD4 STAC3 STARD3 STAT2 STAT3 STAT5A STAT6 STEAP1B STK25 SUOX TAP1 TAP2 TAPBP TBC1D8 TBKBP1 TCAP TCF19 TCF20 TDRKH TEF TG TGFBR1 THAP4 THEM4 THEMIS THG1L THRA TLR1 TLR10 TLR6 TM7SF2 TM9SF2 TMEM156 TMEM258 TMT1B TNF TNFRSF13C TNFSF4 TNXB TOB2 TOMM7 TPD52 TRAPPC4 TRIM10 TRIM26 TRIM27 TRIM31 TRIM39 TRIM40 TRIM47 TRIM65 TRPC3 TSPAN14 TUBB TUFT1 UBAC2 UNC13D UNK VARS2 VPS52 VWA7 WBP2 WDR36 WDR46 WDR73 WHR1 WIPF2 XRCC6 ZBTB10 ZBTB22 ZFP57 ZNF311 ZNF592 ZNF652 ZSCAN2 ZSCAN9

Column: 42003_2021_2227_MOESM4_ESM.xlsx-SD16-Unnamed_1
Caption: samples9 to identify genetically expressed genes (eGenes) associated with asthma. In total, we identified **12**  Supplementary Data 1 to 20
Genes (50): AHI1 ANXA11 CALML4 CFAP68 CFL1 CLN6 CSDC2 CXCR5 DEXI EFEMP2 ENO1 FADS1 FADS2 FAM89B FTH1 GALK1 GNGT2 GSDMB HEXIM2 HOXB2 HOXB4 IKZF3 IL2RA ING5 KRT222 LGSN MEI1 MLX MYL6B NMT1 NRROS PGAP3 RERE RORC RPS26 SCRN2 SIK2 SLC22A4 SLC22A5 SMAD3 SNU13 STK25 SUOX TDRKH TEF TGFBR1 TLR10 TMEM258 UBAC2 UNC13D
